Paper: PMC4868892
Source: Rummagene, which extracts columns of genes from supplementary tables. Genes are given as human symbols even where the study used another organism, and not in the table's order.

Column: BMRI2016-8560691.nxml--ID
Caption: faecal/intestines samples were obtained simultaneously for 3 animals (USP6, USP7, and USP17) with FIP (**Table 2**)  Identification, sorting according to the presence of FIP detection of mRNA FCoVs, and the number of clones obtained from catsE249ntUSP2USP6FaecesUSP7USP8Urinary bladderUSP17Large intestineUSP14USP16USP18Total of clones (n = 292)
Genes (8): USP14 USP16 USP17L2 USP18 USP2 USP6 USP7 USP8
